Paper: PMC4741745
Source: Rummagene, which extracts columns of genes from supplementary tables. Genes are given as human symbols even where the study used another organism, and not in the table's order.

Column: oncotarget-06-33006.nxml--Primer
Caption: by the RNeasy Plus Mini Kit (Qiagen, Valencia, CA) and quantified by a Nanodrop **1**  Forward and reverse primers of genes used in qRT-PCRGAPDH4E-BP1BRCA1CD44CTNNB1MDM2mTORp53
Genes (5): GAPDH, CTNNB1, BRCA1, CD44, MDM2
